Source: Rummagene, which extracts columns of genes from supplementary tables. Genes are given as human symbols even where the study used another organism, and not in the table's order.

Genes (587): AAAS AADAC ABCC5 ABHD10 ABHD14B ABO ACAA2 ACAD10 ACAD11 ACADL ACADM ACADS ACADVL ACAN ACBD6 ACBD7 ACO2 ACOT1 ACOT11 ACOT12 ACOT13 ACOT2 ACOT7 ACOT9 ACSF2 ACSM1 ACSM2A ACSM2B ACSM3 ACSM4 ACSM5 ACSM6 ACSS1 ACSS2 ACY1 ACY3 ADH1A ADH1B ADH1C ADH4 ADH5 ADH6 ADH7 ADHFE1 ADPGK AGL AGRN AHCY AHR AIP AKR1A1 AKR1B1 AKR7A2 AKR7A3 AKR7L ALDH1A1 ALDH1B1 ALDH2 ALDH3A1 ALDOA ALDOB ALDOC AOC1 AOC2 AOC3 ARNT ARNT2 ARSB AS3MT B3GALT1 B3GALT2 B3GALT4 B3GALT5 B3GALT6 B3GAT1 B3GAT2 B3GAT3 B3GNT2 B3GNT3 B3GNT4 B3GNT7 B4GALNT2 B4GALT1 B4GALT2 B4GALT3 B4GALT4 B4GALT5 B4GALT6 B4GALT7 B4GAT1 BCAN BGN BPGM BPHL BPNT1 BPNT2 BSG CALM1 CBR3 CD44 CEMIP CES1 CES2 CES3 CHAC1 CHAC2 CHP1 CHPF CHPF2 CHST1 CHST11 CHST12 CHST13 CHST14 CHST15 CHST2 CHST3 CHST5 CHST6 CHST7 CHST9 CHSY1 CHSY3 CMBL CNDP2 COMT CRYL1 CS CSGALNACT1 CSGALNACT2 CSPG4 CSPG5 CYB5B CYB5R3 CYP11A1 CYP11B1 CYP11B2 CYP19A1 CYP1A1 CYP1A2 CYP1B1 CYP21A2 CYP24A1 CYP26A1 CYP26B1 CYP26C1 CYP27A1 CYP27B1 CYP2A13 CYP2A6 CYP2A7 CYP2B6 CYP2C18 CYP2C19 CYP2C8 CYP2C9 CYP2D6 CYP2E1 CYP2F1 CYP2J2 CYP2R1 CYP2S1 CYP2U1 CYP2W1 CYP39A1 CYP3A4 CYP3A43 CYP3A5 CYP3A7 CYP46A1 CYP4A11 CYP4A22 CYP4B1 CYP4F11 CYP4F12 CYP4F2 CYP4F22 CYP4F3 CYP4F8 CYP4V2 CYP51A1 CYP7A1 CYP7B1 CYP8B1 D2HGDH DBI DCN DCXR DECR1 DERA DLAT DLD DLST DPEP1 DPEP2 DPEP3 DSE DSEL ECHS1 ECI1 ENO1 ENO2 ENO3 EPHX1 EPM2A ESD EXT1 EXT2 FAHD1 FBP1 FBP2 FDX1 FDX2 FDXR FH FMO1 FMO2 FMO3 FMOD FUT1 FUT2 FUT3 FUT4 FUT5 FUT6 FUT7 FUT9 G6PC1 G6PC2 G6PC3 G6PD GAA GALE GALK1 GALT GAPDH GAPDHS GBE1 GCK GCKR GCLC GCLM GGCT GGT1 GGT5 GGT6 GGT7 GLB1 GLB1L GLCE GLO1 GLYAT GLYATL1 GLYATL2 GLYATL3 GLYCTK GNPDA1 GNPDA2 GNS GOT1 GOT2 GPC1 GPC2 GPC3 GPC4 GPC5 GPC6 GPI GSS GSTA1 GSTA2 GSTA3 GSTA4 GSTA5 GSTK1 GSTM1 GSTM2 GSTM3 GSTM4 GSTM5 GSTO1 GSTO2 GSTP1 GSTT2 GSTT2B GSTZ1 GUSB GYG1 GYG2 GYS1 GYS2 HADH HADHA HADHB HAGH HAS1 HAS2 HAS3 HEMK2 HEXA HEXB HK1 HK2 HK3 HMMR HPGDS HPSE HPSE2 HS2ST1 HS3ST1 HS3ST2 HS3ST3A1 HS3ST3B1 HS3ST4 HS3ST5 HS3ST6 HS6ST1 HS6ST2 HS6ST3 HSP90AB1 HSPG2 HYAL1 HYAL2 HYAL3 IDH2 IDH3A IDH3B IDH3G IDS IDUA KERA KHK L2HGDH LALBA LDHA LDHAL6A LDHAL6B LDHB LDHC LUM LYVE1 MAN2B1 MAN2B2 MAN2C1 MANBA MAOA MAOB MAT1A MAT2A MAT2B MCAT MCEE MDH1 MDH2 ME1 ME2 ME3 MECR MGST1 MGST2 MGST3 MMAA MMUT MPC1 MPC2 MTR MTRR NAGLU NAT1 NAT2 NCAN NCOA1 NCOA2 NDC1 NDST1 NDST2 NDST3 NDST4 NDUFAB1 NHLRC1 NNMT NNT NQO2 NR1H4 NUP107 NUP133 NUP153 NUP155 NUP160 NUP188 NUP205 NUP210 NUP214 NUP35 NUP37 NUP43 NUP50 NUP54 NUP58 NUP62 NUP85 NUP88 NUP93 NUP98 OGDH OGN OMD OPLAH PAOX PAPSS1 PAPSS2 PC PCCA PCCB PCK1 PCK2 PCTP PDHA1 PDHA2 PDHB PDHX PDK1 PDK2 PDK3 PDK4 PDP1 PDP2 PDPR PFKFB1 PFKFB2 PFKFB3 PFKFB4 PFKL PFKM PFKP PGAM1 PGAM2 PGD PGK1 PGK2 PGLS PGM1 PGM2 PGM2L1 PGP PHKA1 PHKA2 PHKB PHKG1 PHKG2 PKLR PKM PODXL2 POFUT3 POFUT4 POM121 POM121C POMC POR PPARD PPP1R3C PPP2CA PPP2CB PPP2R1A PPP2R1B PPP2R5D PRELP PRKACA PRKACB PRKACG PRPS1 PRPS1L1 PRPS2 PTGES3 PTGIS PTGS1 PYGB PYGL PYGM RAE1 RANBP2 RBKS RHCE RHD RPE RPEL1 RPIA RPS27A RXRA SDC1 SDC2 SDC3 SDC4 SDHA SDHB SDHC SDHD SEC13 SEH1L SGSH SHPK SLC16A1 SLC16A3 SLC16A8 SLC25A1 SLC25A10 SLC25A11 SLC25A12 SLC25A13 SLC26A1 SLC26A2 SLC2A1 SLC35B2 SLC35B3 SLC35D1 SLC35D2 SLC37A1 SLC37A2 SLC37A4 SLC9A1 SMOX SORD ST3GAL1 ST3GAL2 ST3GAL3 ST3GAL4 ST3GAL6 ST6GALNAC6 STAB2 SUCLA2 SUCLG1 SUCLG2 SULT1A1 SULT1A2 SULT1A3 SULT1A4 SULT1B1 SULT1C2 SULT1C4 SULT1E1 SULT2A1 SULT2B1 SULT4A1 SULT6B1 TALDO1 TBXAS1 THEM4 THEM5 TKFC TKT TPI1 TPMT TPR TPST1 TPST2 TRMT112 UBA52 UBB UBC UGDH UGP2 UGT1A1 UGT1A10 UGT1A3 UGT1A4 UGT1A5 UGT1A6 UGT1A7 UGT1A8 UGT1A9 UGT2A1 UGT2A3 UGT2B10 UGT2B11 UGT2B15 UGT2B17 UGT2B28 UGT2B4 UGT2B7 UGT3A1 UGT3A2 UST VCAN VDAC1 XYLB XYLT1 XYLT2
Column: DataSheet1.XLSX-Sheet1-GGT3P
Caption: Click here for additional data file

Paper: PMC8905247
